Paper: PMC7675087
Source: Rummagene, which extracts columns of genes from supplementary tables. Genes are given as human symbols even where the study used another organism, and not in the table's order.

Column: PDIA-37-42288.nxml--Proposed_function
Caption: **Table 1**  Non-MHC psoriatic arthritis genetic risk markers identified by GWASs [25]IL23RIL12BIL-13IL23ATNFAIP3TNIP1TRAF3IP2KIR2DS1, KIR2DL1IL-2, IL-21NOS2FBXL19PSMA6PTPN22RELRUNX3TYK2
Genes (14): FBXL19, IL12B, IL13, IL23A, IL23R, NOS2, PSMA6, PTPN22, REL, RUNX3, TNFAIP3, TNIP1, TRAF3IP2, TYK2
